Paper: PMC8059806 (part 34 of 52)
Gene lists read by software from the paper's tables and supplementary files (Rummagene). Names were converted to human gene symbols, whatever the organism studied; row order is not kept.

Column: pone.0249406.s001.xlsx-2402-Unnamed_1
Genes (1013): AARD, ABCB8, ABCG4, ABHD14B, ABHD17B, ABR, ACAP2, ACOT13, ACP3, ACSBG1, ACSL1, ACSS3, ACVR1, ADAM12, ADAM19, ADCK2, ADGRF5, ADGRL2, ADK, ADORA1, ADPGK, AFF1, AGFG1, AGPAT5, AHCTF1, AHCYL1, AHCYL2, AKIRIN1, ALDH4A1, ALDH7A1, ALG2, ALKBH1, ALOX12, AMDHD1, AMIGO1, AMPD2, ANGEL2, ANKH, ANKIB1, ANKMY2, ANKS4B, ANXA4, AP1S3, AQP3, ARFGEF1, ARHGAP1, ARHGAP18, ARHGAP24, ARL16, ARL6, ARLN, ARMC7, ARPP19, ARV1, ASB12, ASB15, ASB3, ASB6, ASB7, ASH1L, ASPA, ATAD2B, ATG13, ATP13A2, ATP1B4, ATP5F1D, ATP6V1A, ATP6V1C1, ATXN7L3, AZIN1, B3GNT3, BAG1, BANK1, BAZ2A, BBOX1, BCCIP, BCL2L13, BDH1, BEST1, BHMT, BIN3, BNIP2, BOLA1, BORCS8, BRMS1L, BSDC1, BTBD19, BZW2, C1QTNF3, C20orf96, C2CD2L, C7, CA5B, CACNB3, CALCRL, CAPRIN1, CAPZA1, CARTPT, CAST, CBR4, CCDC112, CCDC126, CCDC127, CCDC183, CCDC43, CCDC69, CCDC9B, CCL22, CCL24, CCNT2, CD14, CD1E, CD302, CD320, CD38, CD8B, CD93, CDAN1, CDC42BPG, CDC6, CDCA7L, CDH11, CDKN1B, CDKN2AIP, CDKN2B, CDS2, CEND1, CENPA, CENPC, CEP120, CEP76, CEP85, CERS3, CFTR, CHD1, CHD2, CHEK1, CHID1, CHMP2B, CHMP3, CHST2, CHTF8, CIAO2A, CILP2, CLDN12, CLDN19, CLDN8, CLEC1A, CLIC2, CLIC3, CLIP1, CLK4, CLRN3, CLUL1, CMBL, CMC4, CMTM6, CNTROB, COL11A1, COPS3, COPS7B, COQ4, COX10, CREB3L3, CREBL2, CRIPTO, CRMP1, CS, CSMD3, CSNK1G3, CSRNP3, CTCFL, CTSK, CTXN3, CUX2, CWF19L2, CXCR6, CYP19A1, CYP2R1, CYP2S1, CYREN, CYTH3, DAGLB, DCXR, DDAH1, DDB2, DDHD2, DDIT4L, DDR1, DEK, DES, DFFB, DHCR7, DHFR, DIAPH3, DIRAS2, DLG3, DLG5, DLX1, DMTN, DNAH5, DNAJC16, DNAJC21, DNAJC6, DNM2, DPF2, DPPA3, DPYSL5, DRC3, DUSP3, DUSP6, DYNC1LI1, DYNLT1, DYRK1B, EAPP, ECHDC1, EDEM1, EDEM2, EEF1A1, EEF1AKMT1, EEF1E1, EFCAB7, EFNA2, EFNA3, EFNA4, EHHADH, EIF2B1, EIF4H, EIF5, ELL, ELMO1, ELMOD2, ELOC, ELP3, EMC2, EMC8, EMID1, EML2, EML5, EMX2, ENC1, ENDOD1, EPB41L4A, EPC2, EPHB1, ERCC6L, ERG, ERLEC1, ERLIN2, ETFDH, ETV5, EVC2, EXOC5, EXOSC10, EXOSC2, EXTL1, EZH1, EZR, F11, F13A1, F2RL3, FADS3, FADS6, FAHD2A, FAM117B, FAM13A, FAM162B, FAM167A, FAM168B, FAM199X, FAR1, FBXL12, FBXL2, FBXL20, FBXO36, FBXO38, FBXO4, FCRL1, FDXR, FEM1A, FEM1C, FERMT1, FGD5, FITM2, FKBP5, FMO2, FMR1, FNTA, FOXC2, FRMD4B, FRMD6, FSTL1, FSTL3, FTSJ1, FUBP3, FXYD3, FZD1, GAB1, GABARAPL1, GADL1, GALE, GALM, GALNT16, GALNT6, GAPVD1, GATA4, GCN1, GDAP1, GDI2, GDPD2, GFAP, GFPT2, GFRA3, GGA3, GINS3, GINS4, GIT2, GLCE, GLOD4, GLUD1, GLUL, GNA15, GNAT1, GNB5, GNG4, GNG7, GNPDA2, GNS, GOLGA7B, GOLPH3, GOSR2, GPAM, GPD2, GPHN, GPN1, GPR52, GPR61, GPR68, GRHL1, GSDME, GSKIP, GTF2A1, GTPBP1, GUCY1A1, GUCY2F, GULP1, H1-4, H3-3A, HACD3, HADH, HAL, HARS1, HAUS2, HAVCR2, HBP1, HCLS1, HDAC7, HDGFL1, HEMK1, HEMK2, HEPHL1, HLCS, HMBOX1, HMGN4, HNF4G, HNRNPA2B1, HNRNPDL, HOXA9, HOXB2, HP1BP3, HPCA, HPCAL4, HSD11B2, HSD17B7, IDH3A, IFNAR1, IFT38, IGF2, IGF2BP3, IGFBPL1, IL10RB, IL12RB2, IL17F, IL1A, IL2RA, IL33, IL6R, ILDR1, IMPACT, INA, ING2, INPP5D, INTS4, INTS9, INVS, IRAK4, IRF1, IRF8, ISLR, ITFG1, ITGA8, ITGB8, ITK, JCHAIN, JPH1, JTB, KANK4, KCNAB1, KCNJ10, KCNMB1, KCTD10, KCTD11, KCTD7, KDELR3, KDM1B, KEAP1, KHNYN, KIT, KLF4, KLF5, KLHL2, KLHL27, KLHL33, KMT2A, KRCC1, KRT222, KRT85, KYAT1, L2HGDH, L3MBTL3, LAMP5, LANCL1, LAT, LBP, LDB3, LENG8, LHFPL4, LHX8, LIAS, LIF, LNP1, LPAR4, LRATD2, LRP10, LRR1, LRRC10, LRRC20, LRRC51, LRRC57, LRRC8B, LSM14A, LSM5, LSS, LTV1, LYPD1, LYPLA1, LYSET, LYST, MAN2A2, MAN2C1, MANBA, MAP1LC3B, MAP3K7, MAPK14, MAPKAPK3, MARCKS, MARK1, MARVELD3, MAT1A, MAT2A, MAT2B, MAVS, MB, MC2R, MC4R, MCC, MED10, MEOX2, MEPCE, METTL15, MFAP1, MFN1, MGST1, MGST3, MID1, MIER1, MINPP1, MMP15, MOB1A, MOB3A, MOGAT2, MPZL1, MRAS, MRM2, MRPL32, MRS2, MRTFB, MSN, MT1E, MTA3, MTCP1, MTDH, MTF1, MTFR1L, MTSS1, MUC15, MUC21, MXI1, MYOZ3, NAA15, NAT9, NBEAL1, NCALD, NCMAP, NDE1, NDRG3, NDRG4, NDUFS1, NECAP2, NEDD4L, NET1, NETO1, NEU3, NFKBIZ, NGFR, NGRN, NHERF4, NKPD1, NOD2, NOP56, NPHP1, NR2C1, NRAS, NRIP3, NSDHL, NT5C2, NUCKS1, NUDCD1, NUDT4, NUDT9, NUF2, NUMBL, NUP43, NUP88, NXNL2, NXPE4, OAZ2, OBSL1, OCLN, OGDHL, OGT, OLA1, OMA1, ORAI1, ORAI3, ORMDL3, OSTC, OXLD1, OXR1, P2RY14, PACSIN1, PAFAH2, PAN2, PAOX, PAPSS2, PAQR8, PARD6G, PARN, PATL1, PCGF5, PCMTD1, PCNA, PDCD6, PDE8B, PDGFD, PDLIM2, PDXP, PDZD9, PEF1, PEX10, PEX11A, PEX12, PEX19, PEX6, PFKFB2, PFKFB3, PGAP2, PGAP3, PGM2, PGPEP1, PGRMC1, PGS1, PHACTR1, PHF12, PHF20, PHF7, PI4K2A, PIM3, PIMREG, PIP5K1A, PISD, PLA2G15, PLA2G2F, PLA2G4A, PLAT, PLCG2, PLEKHF2, PLEKHG3, PLEKHO2, PLET1, PLN, PLOD2, PLP1, PLSCR4, PLXDC1, PNMA1, PNMA2, PNMA8A, POFUT2, POFUT4, POGK, POLD3, POMC, PON3, POU6F2, PPARGC1A, PPIE, PPIL2, PPIP5K1, PPIP5K2, PPM1A, PPM1K, PPP1R12C, PPP1R16B, PPP1R3C, PPP1R8, PPP2R3A, PPP2R5C, PPP2R5D, PRAF2, PRDM6, PRDX3, PRICKLE1, PRIM2, PRKACB, PRKCB, PRKCD, PRKCSH, PRNP, PRPF38A, PRSS35, PSAP, PSAPL1, PSME4, PTDSS1, PTGS2, PTK7, PTPN5, PTPRA, PUSL1, PWP2, PYCR2, PYGO2, PYM1, RAB15, RAB18, RAB24, RAB29, RAB37, RAB3GAP2, RAB4A, RAB6A, RAB7B, RABEP1, RABGEF1, RAD21, RAD51C, RAD9B, RAE1, RALGAPA1, RALGAPB, RANBP10, RAP2B, RAP2C, RARA, RASD2, RASL11B, RASSF5, RBBP4, RBL1, RBM43, RCBTB1, RDH8, RDX, REEP3, RFC2, RFC5, RFLNA, RHOG, RHOJ, RHOT2, RIC3, RIC8A, RIMS2, RMND1, RNF10, RNF111, RNF145, RNF185, RNF34, RNFT1, RORB, RPL22L1, RPP14, RPP30, RPRD1A, RPRD1B, RPS6KA3, RPS6KA5, RRM2, RRP36, RSAD2, RSPH3, RTN4, RUFY4, RUSC2, S1PR1, SAA4, SAAL1, SACK1D, SACM1L, SAP18, SBSPON, SC5D, SCAMP5, SCARA5, SCARB2, SCFD2, SCN2A, SCN4B, SCO1, SCRN1, SCRN3, SCUBE2, SCYL3, SDAD1, SDR16C5, SEC14L1, SEC31B, SEC63, SEH1L, SEMA4F, SEMA4G, SEMA6D, SENP2, SENP5, SENP7, SERF2, SERPINB2, SERPINH1, SERTAD3, SETMAR, SF3B1, SFPQ, SFRP1, SFRP2, SFRP5, SFTPA1, SFXN2, SGCB, SGPL1, SGPP1, SGSM1, SH3BP4, SHISA2, SHOC2, SIAE, SIRT2, SIRT3, SIRT5, SIX2, SLA2, SLC11A2, SLC12A8, SLC1A1, SLC25A44, SLC25A51, SLC2A3, SLC30A2, SLC31A1, SLC35A1, SLC35A3, SLC35A5, SLC35F5, SLC37A1, SLC38A2, SLC38A7, SLC39A13, SLC40A1, SLC44A2, SLC46A1, SLC48A1, SLC9A6, SLMAP, SLTM, SMAD2, SMAD9, SMIM1, SMYD1, SNAP23, SNAP29, SNX10, SNX12, SNX16, SOCS5, SORL1, SOX5, SP7, SPATA2L, SPATA6L, SPDL1, SPIN1, SPOCK2, SPSB1, SRSF10, SRSF2, ST3GAL6, ST6GALNAC2, STAR, STAT3, STK11IP, STK17A, STK25, STK26, STK3, STK38L, STK4, STMN3, STN1, STON1, STRAP, STRIP1, STX18, SUB1, SUN3, SUPT4H1, SV2A, SYNDIG1, SYP, SYT4, TAF13, TAF8, TAMALIN, TAT, TBC1D14, TBC1D9B, TBCC, TBCEL, TBK1, TBXA2R, TCEANC2, TCF12, TCF7, TDP2, TERF2, TEX261, TEX9, TFCP2L1, TFE3, TGDS, THAP6, THBS1, THEMIS, THG1L, TIAM1, TIMCC, TKTL1, TLCD5, TLE3, TM4SF5, TM7SF3, TM9SF3, TMCO1, TMED5, TMEM106B, TMEM115, TMEM145, TMEM161A, TMEM176B, TMEM182, TMEM184C, TMEM186, TMEM229B, TMEM250, TMEM278, TMEM41B, TMEM45B, TMEM51, TMEM81, TMEM86A, TMEM9B, TMOD1, TMUB2, TMX3, TNFSF18, TNK2, TNS4, TOR1AIP2, TPD52L1, TPD52L2, TPM1, TRAF1, TRAF7, TRAIP, TRANK1, TRAPPC2L, TRAPPC3, TRAPPC6B, TRIB2, TRIM2, TSC22D1, TSC22D2, TSNAX, TSPAN13, TSPAN33, TTC14, TTK, TTYH2, TUBGCP4, TVP23B, TWSG1, TYMS, TYR, UBA5, UBA6, UBE2V1, UBE2V2, UBE2W, UBE3A, UBR3, UBR5, UGP2, UGT1A1, UGT8, UNC13B, UNC13D, UNK, URGCP, USH2A, USP12, USP22, USP30, USP40, USP46, USP53, USP8, UTP11, UTP15, UTP23, VAMP3, VAT1L, VCAM1, VEGFD, VEZF1, VMA22, VPS26A, VPS26B, VPS33A, VPS36, VPS37A, VPS45, VSIG1, VTI1A, VWA3B, WASF2, WDHD1, WDR3, WDR55, WIPF1, WIPF3, XKR8, XPNPEP3, YARS2, YEATS2, YIPF5, ZBTB6, ZC3H10, ZC4H2, ZDHHC14, ZDHHC9, ZFYVE27, ZMAT3, ZNF148, ZNF189, ZNF19, ZNF200, ZNF286A, ZNF451, ZNF483, ZNF512, ZNF521, ZNF526, ZNF565, ZNF677, ZNF7, ZNF706, ZNF740, ZNF75A, ZNF829, ZSWIM1, ZWINT, ZYG11B, ZYX

Column: pone.0249406.s001.xlsx-2402-Unnamed_2
Genes (2442): AACS, AAMP, AARSD1, ABAT, ABCA6, ABCA9, ABCC5, ABCD1, ABCD3, ABCD4, ABCG1, ABCG4, ABCG8, ABHD14B, ABHD17B, ABHD6, ABHD8, ABITRAM, ABLIM3, ABR, ABTB1, ACAA2, ACBD4, ACBD7, ACER3, ACP2, ACP3, ACSS2, ACSS3, ACTL7A, ACTR1A, ACTR2, ACVR2A, ACVRL1, ADA2, ADAM19, ADAM23, ADAMTS15, ADAMTS6, ADAT1, ADCK2, ADCY6, ADCY7, ADCYAP1, ADCYAP1R1, ADD2, ADGB, ADGRB1, ADGRB2, ADGRD1, ADGRL1, ADGRL3, ADHFE1, ADIG, ADORA1, ADRA1A, AEBP1, AFDN, AFG1L, AFMID, AGER, AGGF1, AGK, AGO1, AGT, AGTRAP, AHCY, AHCYL1, AHCYL2, AK3, AKIRIN1, AKT1S1, ALDH1L2, ALDH3A2, ALDH4A1, ALDH7A1, ALDH9A1, ALDOB, ALG11, ALG3, ALG6, ALKBH1, ALKBH2, ALKBH8, ALOX5, ALS2CL, AMDHD1, AMMECR1, AMN1, AMOTL1, AMOTL2, ANAPC16, ANGPT2, ANGPTL2, ANGPTL7, ANGPTL8, ANK2, ANK3, ANKIB1, ANKRD1, ANKRD13C, ANKRD52, ANKRD55, ANKRD6, ANKS6, ANO1, ANO10, ANPEP, AP1B1, AP1S3, AP2A1, AP2S1, AP3M1, AP3M2, AP3S2, AP4M1, APBA2, APBB1, APC, APH1A, APLF, APOF, APOL3, APPBP2, AQP2, AQP3, AQP5, AQP8, ARAF, ARF5, ARFGEF1, ARFRP1, ARHGAP1, ARHGAP18, ARHGAP35, ARHGEF19, ARHGEF2, ARHGEF26, ARID5A, ARL6IP4, ARMC6, ARMC7, ARMC8, ARMC9, ARMCX3, ARPP21, ARRDC2, ARRDC4, ARSB, ART1, ARVCF, ASAH1, ASB2, ASB6, ASCC2, ASCL2, ASF1B, ASH1L, ASPH, ASPHD1, ATG12, ATG14, ATG4D, ATG7, ATG9A, ATOH8, ATP13A2, ATP13A4, ATP1A2, ATP1B4, ATP2A3, ATP2B3, ATP4A, ATP5F1D, ATP6V0A1, ATP6V0E1, ATP6V1B1, ATP6V1D, ATP8B2, ATP8B3, ATRAID, ATXN7L3, AURKB, B3GNT3, B3GNT5, B4GALNT1, B4GALT1, B4GALT6, BABAM1, BACE1, BAG3, BAIAP2L2, BARD1, BARX2, BAZ2A, BCAM, BCAT2, BCL2L1, BCL2L2, BCO1, BCO2, BEND6, BET1L, BFAR, BGN, BHLHE40, BIRC3, BLTP2, BLVRA, BMP1, BNIPL, BOK, BORCS8, BPI, BPIFB1, BPNT2, BRD9, BRF1, BRI3, BRMS1, BRMS1L, BRPF3, BRWD1, BSDC1, BTBD10, BTBD6, BTC, BTD, BTG2, BZW2, C17orf75, C1QTNF3, C1QTNF5, C1orf216, C20orf173, C2CD2, C2CD2L, C4A, C5AR2, C5orf63, C6orf89, CA13, CA3, CA5B, CABLES1, CACNA1S, CACNB1, CACNB3, CACNG6, CADM4, CALB1, CALCOCO2, CAMK1D, CAMK2A, CAMK2N2, CAMKK1, CAMTA2, CAPN15, CAPN2, CAPN5, CAPN8, CARD11, CARF, CARMIL3, CARNS1, CASC3, CASKIN2, CASP2, CASP3, CASP6, CASP9, CASQ1, CASQ2, CASR, CASZ1, CATSPERD, CAVIN1, CAVIN4, CBLN1, CBR4, CBX6, CCDC120, CCDC126, CCDC127, CCDC170, CCDC22, CCDC3, CCDC43, CCDC69, CCDC77, CCDC8, CCDC85C, CCDC86, CCDC88B, CCDC88C, CCDC91, CCDC97, CCHCR1, CCL1, CCL11, CCL16, CCL22, CCL25, CCN5, CCNC, CCNY, CCR1, CCR4, CCR7, CCS, CCT3, CD14, CD151, CD1A, CD1D, CD247, CD274, CD300LG, CD44, CD5, CD52, CD72, CD82, CD86, CD8A, CD99L2, CDC25B, CDC40, CDC42BPG, CDC42EP1, CDC42EP2, CDC42EP4, CDC42SE1, CDC42SE2, CDC7, CDH15, CDIPT, CDK16, CDK18, CDK20, CDK5, CDKN1A, CDNF, CDPF1, CDS2, CDT1, CDX1, CEACAM1, CEMIP2, CEND1, CENPA, CENPI, CENPM, CEP20, CEP70, CEP85, CERS3, CERS5, CES1, CETN2, CFAP97, CFTR, CGN, CGREF1, CHAC1, CHAF1B, CHCHD3, CHD1, CHD2, CHD3, CHD4, CHERP, CHMP1A, CHMP2A, CHMP7, CHRM4, CHRNA1, CHST14, CHST4, CHTF8, CIAO3, CIAPIN1, CIBAR2, CIDEA, CILK1, CILP2, CIMAP3, CIPC, CIRBP, CISH, CLCC1, CLCN7, CLDN12, CLDN16, CLDN19, CLDN2, CLDN3, CLDN8, CLEC1A, CLHC1, CLIC2, CLIC3, CLNS1A, CLPP, CLUL1, CMC1, CMPK1, CMTM3, CMTM5, CMTM7, CNDP1, CNIH3, CNN1, CNNM2, CNNM4, CNOT6, CNR2, CNRIP1, CNTNAP1, CNTRL, COA5, COG2, COG6, COL18A1, COL26A1, COL27A1, COL2A1, COL3A1, COL6A1, COL6A2, COMMD9, COPS7A, COPS7B, COPZ1, COPZ2, COQ4, CORO1C, CORO2A, CORO7, COTL1, COX10, COX5A, COXFA4L2, CPE, CPEB4, CPLANE2, CPLX3, CPM, CPNE8, CPPED1, CPT1B, CPTP, CRACR2B, CRADD, CRCP, CREB3L2, CREB3L3, CREBZF, CRHR2, CRIPT, CRISPLD2, CRK, CRP, CRTAM, CS, CSF1R, CSF2, CSF3, CSK, CSMD1, CSNK1D, CSPG4, CST7, CTC1, CTDSP2, CTNNA1, CTNND1, CTNS, CTSB, CTSC, CTSF, CTSK, CUL4A, CUX2, CWC25, CX3CR1, CXADR, CXCL12, CXCL14, CXCL3, CXCR3, CYB5A, CYB5R3, CYBB, CYP19A1, CYP27A1, CYP2C18, CYP2R1, CYP39A1, CYP4A11, CYP4V2, CYREN, CYTH4, DAAM1, DAAM2, DAGLB, DAP, DAPK3, DAPP1, DAZAP2, DBF4, DBH, DBNDD1, DBNDD2, DBNL, DBP, DCAF11, DCAF12, DCAF15, DCP1A, DCPS, DCTD, DCTN2, DDB1, DDHD2, DDIT4L, DDR1, DDX11, DDX23, DDX56, DDX6, DECR2, DEF6, DENND2A, DENND3, DES, DESI1, DEXI, DGAT2, DGKE, DHFR, DHPS, DHRS4, DHX40, DHX8, DIP2B, DIRAS2, DIS3L2, DLG3, DLGAP3, DLX1, DLX3, DMBT1, DMRTA2, DMTF1, DMTN, DNAH8, DNAJA1, DNAJB1, DNAJC11, DNAJC14, DNAJC18, DNAJC21, DNAJC22, DNALI1, DNASE1L2, DNTT, DOCK1, DOCK2, DOHH, DOK1, DOK4, DOK6, DOLK, DOLPP1, DPF2, DPH2, DPH3, DPM2, DPT, DPY19L1, DPYSL2, DPYSL4, DRAM2, DRC4, DRG1, DRG2, DSG1, DSN1, DTNA, DTNB, DTX1, DTX3, DUS1L, DUSP1, DUSP10, DUSP11, DUSP2, DUSP26, DUSP3, DUSP6, DYDC2, DYNLL2, DYNLT3, EAPP, ECE1, ECE2, EDEM1, EDN1, EEF1AKMT1, EEF1AKMT3, EEF2, EEIG1, EFCAB6, EFCC1, EFEMP2, EFHD2, EFNA1, EFNA2, EFNA3, EFNB1, EFS, EGFR, EGR1, EHD2, EHD4, EHHADH, EI24, EIF1, EIF2AK1, EIF2AK2, EIF2B5, EIF4A1, EIF4EBP3, EIF4H, ELAC2, ELAVL4, ELMO2, ELOVL1, ELOVL4, ELOVL5, ELP2, ELP5, EMCN, EMD, EMID1, EMILIN2, EML5, EMX2, ENC1, ENDOU, ENDOV, ENPEP, ENPP1, ENSA, ENTPD5, ENTR1, ENTREP1, EOGT, EPC2, EPHA1, EPHA2, EPHB4, EPM2A, EPO, ERAP1, ERBB3, ERCC2, ERCC6L2, ERGIC1, ERLIN1, ERLIN2, ERRFI1, ESRRA, ESS2, ESYT1, ETV5, EXOC3, EXTL1, EXTL2, F11R, F13A1, F8, FAABTP, FADD, FADS2, FADS6, FAM107B, FAM110A, FAM124B, FAM13A, FAM149B1, FAM167A, FAM168B, FAM20B, FAM216B, FAM234A, FAM3A, FAM3C, FAM53C, FAM81B, FANCE, FANCI, FAP, FAR1, FAR2, FARP1, FAS, FASLG, FATE1, FBF1, FBH1, FBLIM1, FBN2, FBXL12, FBXL2, FBXL20, FBXL3, FBXL8, FBXO10, FBXO17, FBXO25, FBXO3, FBXO36, FBXO44, FBXO47, FBXW4, FBXW5, FCHO2, FDFT1, FEM1A, FERMT1, FERMT2, FEZ1, FGA, FGB, FGD1, FGD3, FGF2, FGF7, FGFR1, FGFR2, FGFR3, FIBIN, FILIP1, FIS1, FITM2, FIZ1, FKBP14, FKBP1A, FKBP2, FKBP4, FKBP8, FKRP, FLAD1, FLII, FLNB, FMNL1, FMO2, FMO5, FMR1, FN3K, FNDC4, FNDC5, FNDC8, FNTA, FOLH1, FOSL2, FOXF1, FOXI1, FOXO4, FOXP3, FRMD4A, FRMD8, FSTL1, FSTL3, FUBP3, FUCA1, FUT1, FXN, FXYD3, FYTTD1, FZD1, G3BP2, GABARAPL1, GABRB3, GABRD, GADL1, GALNT14, GALNT17, GARIN4, GAS2L1, GAS7, GATA2, GATA5, GATAD2A, GBA2, GCDH, GCHFR, GCN1, GCNT1, GCNT3, GDAP1, GDE1, GDF6, GEMIN8, GFAP, GFOD2, GFPT2, GFRA1, GFRA3, GFUS, GGA1, GGA2, GGA3, GGCT, GGT7, GHITM, GIMAP4, GIMAP5, GIMAP7, GINS1, GINS4, GIPC1, GJA1, GJB3, GJB4, GJC1, GLI1, GLRX, GLRX5, GLTP, GLYR1, GMDS, GMFB, GMPPA, GNA15, GNAI2, GNAI3, GNAL, GNAT1, GNB1, GNB3, GNG2, GNG4, GNG7, GNGT2, GNPDA1, GNS, GOLGA5, GOLGA7B, GOSR2, GP2, GPAM, GPATCH3, GPC1, GPD1, GPR173, GPR65, GPR68, GPRC5A, GPSM2, GPX3, GRAMD1A, GRB10, GRB7, GRHL1, GRINA, GRK1, GRPEL2, GRWD1, GSDMC, GSG1L, GSTA4, GTF2I, GTF3C5, GTPBP1, GTPBP2, GUCY1A1, GUCY2F, GUSB, GYG2, GYS1, GZF1, H1-0, H1-3, H2AC25, H2BC11, HABP2, HABP4, HADHB, HAND1, HARS1, HARS2, HAUS2, HAUS5, HAUS8, HCLS1, HDAC1, HDAC7, HDDC3, HDGFL1, HDHD2, HDHD3, HEBP2, HECTD3, HECW2, HEPACAM, HEPHL1, HES2, HEY2, HEYL, HGS, HINFP, HIP1R, HIRA, HIRIP3, HK1, HLA-DOA, HLCS, HMG20A, HMGA1, HNF4G, HNRNPA1, HNRNPK, HOXA9, HOXB3, HPCAL1, HPCAL4, HPN, HPS4, HPS6, HROB, HSD11B2, HSD17B11, HSD17B13, HSPBP1, HTR4, HUS1, HUWE1, ICE2, IDO1, IER3IP1, IFIT3, IFIT5, IFITM5, IFNGR1, IFT22, IFT70A, IGF2, IGF2BP1, IGFBPL1, IHH, IKBKB, IL10RB, IL12RB1, IL17RB, IL20RB, IL22RA1, IL27RA, IL4R, IL6R, ILDR1, IMPDH1, ING2, ING4, INO80E, INPP5B, INPP5D, INPP5K, INSIG2, INTS4, INTS7, IP6K1, IPMK, IPO11, IPO5, IPO9, IQCE, IQGAP1, IRAK1, IRF1, ISLR, IST1, ISY1, ITCH, ITFG2, ITGA5, ITGA7, ITGA8, ITGB1, ITGB5, ITK, ITM2C, ITPKC, ITPR3, IVD, JDP2, JOSD1, JPH1, JPT1, JUN, JUNB, JUP, KANK4, KANSL2, KARS1, KAT5, KAT7, KATNIP, KBTBD2, KCNAB3, KCNB1, KCNC4, KCNE4, KCNE5, KCNH3, KCNH6, KCNIP2, KCNJ10, KCNJ15, KCNMB1, KCNMB4, KCNN2, KCNN4, KCTD11, KCTD15, KCTD17, KCTD19, KCTD20, KCTD7, KCTD9, KDM3B, KDM4B, KDM8, KDR, KEAP1, KHDC4, KHNYN, KIAA0753, KIAA0930, KIAA1143, KIF15, KIF23, KIF3C, KIF9, KIFC3, KLF15, KLF5, KLF9, KLHL17, KLHL18, KLHL20, KLHL21, KLHL25, KLHL33, KLHL40, KLHL7, KLK5, KLKB1, KMT5A, KRT15, KRT24, KRT40, KRT71, KRT73, KRT74, KRT80, KRT81, KRT82, KRT85, KRTAP10-8, KRTAP4-7, KXD1, LACTB, LAMP5, LAMTOR1, LAMTOR5, LANCL1, LARS2, LASP1, LAT2, LBH, LCORL, LDB1, LDHD, LECT2, LENG8, LEP, LEPROT, LFNG, LGI2, LHFPL2, LHFPL4, LHX3, LHX8, LIG3, LIMD2, LIMK2, LIPA, LIX1, LLGL1, LMAN2L, LNP1, LOXL1, LOXL3, LPIN3, LPXN, LRATD1, LRATD2, LRP10, LRP5, LRPAP1, LRRC10, LRRC10B, LRRC3, LRRC45, LRRC47, LRRC57, LRRC71, LRRC8D, LRRK1, LSP1, LSS, LTA, LTBP3, LURAP1L, LY6E, LY6G5B, LY6G6C, LYG2, LYPD3, LYPLAL1, LYRM4, LYSMD1, LYSMD2, LYST, LZTS3, M6PR, MACO1, MAD2L1BP, MAD2L2, MAGEB16, MAK16, MALL, MAMSTR, MANBA, MAP1LC3A, MAP3K11, MAP3K13, MAP3K14, MAP3K3, MAP6, MAP6D1, MAP7D1, MAPK12, MAPK14, MAPK3, MAPK8IP2, MAPK8IP3, MAPKAPK3, MAPKBP1, MAPRE3, MARCHF8, MARCKS, MARK1, MARS2, MARVELD1, MASP1, MAT1A, MAT2A, MBD3L1, MBLAC2, MBOAT1, MBTPS1, MC2R, MCAT, MCC, MCL1, MCRIP2, ME2, MED19, MED20, MED22, MED26, MED29, MEF2D, MEIS3, MEOX1, METAP1, METTL14, METTL9, MFAP3, MFGE8, MFRP, MFSD2A, MGRN1, MICALL1, MIEF1, MIER2, MIGA2, MINDY4, MINK1, MINPP1, MIPOL1, MKNK1, MLF2, MLLT11, MMACHC, MMP11, MMP15, MMP2, MMRN1, MMS19, MOB3A, MOB3B, MOB3C, MOCS2, MOK, MON1B, MOSPD1, MPHOSPH6, MPP1, MPP2, MPRIP, MPZL3, MRAS, MRFAP1, MRGPRF, MRM2, MRO, MRPL10, MRPL12, MRPL34, MRPL4, MRPL45, MRPL49, MRPL51, MRPL54, MRPL55, MRPL9, MRPS18A, MRPS26, MRPS7, MRS2, MSH3, MSL1, MSRA, MSRB2, MTARC2, MTF1, MTFR1L, MTG2, MTHFD2, MTHFS, MTMR3, MTMR4, MTSS1, MUC15, MUSK, MUSTN1, MVD, MXD4, MXRA8, MYADML2, MYBL2, MYD88, MYNN, MYO15B, MYO18A, MYO19, MYO1C, MYO1D, MYO7A, MYO9B, MYOC, MYOD1, MYOG, MYOM1, MYOZ3, N4BP2L1, NAA15, NAALADL1, NAB2, NABP1, NACC1, NAGA, NAIP, NANOS3, NAPG, NAT1, NAT10, NAT14, NBEAL1, NCALD, NCAN, NCAPD3, NCDN, NCEH1, NCF2, NCK2, NCKAP1L, NDE1, NDOR1, NDP, NDRG1, NDRG4, NDST1, NDUFAF6, NDUFS6, NECAB3, NECAP1, NECTIN4, NEDD4L, NEDD9, NEIL1, NEIL2, NEU1, NEURL2, NFAM1, NFASC, NFE2L1, NFS1, NFYA, NGFR, NHEJ1, NHERF2, NHERF4, NHLRC3, NIN, NIP7, NKAPL, NKG7, NKIRAS1, NKIRAS2, NKPD1, NLGN2, NLGN3, NLRC5, NLRP5, NLRX1, NMB, NME3, NME6, NMUR2, NNAT, NOCT, NOD2, NOL12, NONO, NOP10, NOXA1, NPAS1, NPC2, NPEPL1, NPEPPS, NPHP1, NPNT, NPTX2, NR1H4, NR1I3, NR2C2AP, NR4A1, NR4A3, NR5A1, NRF1, NRIP3, NRM, NRN1, NRSN2, NRXN2, NSG2, NT5M, NTAN1, NTF3, NUBP2, NUCB1, NUCKS1, NUDCD3, NUDT12, NUDT16, NUDT16L1, NUDT7, NUDT9, NUMBL, NXNL2, OAZ2, ODAD4, OGA, OGDH, OGFOD2, OLFML1, OLR1, OPA3, OPALIN, OR12D2, ORAI1, ORAI2, ORAI3, ORC2, ORC5, ORMDL3, OSBP2, OSCP1, OSR1, OSTM1, OTUB2, OTULIN, OVOL1, OXA1L, OXSR1, P2RX2, P2RX6, P2RY2, P3H2, P4HB, PAAF1, PABPN1, PACSIN1, PACSIN2, PADI1, PAFAH2, PAH, PAK5, PAK6, PALM2AKAP2, PANK1, PANK4, PANX2, PAOX, PAQR3, PAQR4, PAQR8, PARD6G, PARP1, PARP11, PAX5, PAXBP1, PCBP4, PCDH1, PCDHGA2, PCDHGC3, PCED1B, PCIF1, PCMTD1, PCMTD2, PCP4L1, PCSK6, PCSK7, PCTP, PCYT2, PDAP1, PDCD2, PDE1A, PDE4C, PDE6D, PDE8A, PDGFRB, PDLIM3, PDSS2, PDXDC1, PDXK, PDXP, PDZD11, PDZK1IP1, PEA15, PEAR1, PEF1, PEX11A, PEX12, PEX14, PEX19, PEX5, PEX6, PFDN1, PFKFB2, PFKFB3, PFKM, PGAM1, PGAP2, PGAP3, PGAP4, PGAP6, PGBD5, PGM2, PGM5, PGPEP1, PGRMC2, PGS1, PHACTR1, PHACTR3, PHACTR4, PHAX, PHC1, PHC2, PHF11, PHF12, PHF19, PHF2, PHF20, PHLDB1, PHLDB3, PHOSPHO1, PHYHD1, PHYHIP, PI16, PI4K2A, PI4K2B, PI4KA, PI4KB, PID1, PIGH, PIGL, PIGM, PIGN, PIGR, PIK3CG, PIK3IP1, PIM2, PIMREG, PITPNM1, PITX3, PKD2, PKLR, PKM, PKP4, PLA2G12A, PLA2G15, PLA2G2F, PLA2G4F, PLA2G5, PLAC9, PLCB3, PLD4, PLEKHA2, PLEKHA6, PLEKHA8, PLEKHF2, PLEKHG3, PLEKHG5, PLEKHH3, PLEKHM2, PLEKHS1, PLK3, PLN, PLOD1, PLOD3, PLPP7, PLSCR3, PLXDC1, PMF1, PMM1, PMM2, PMPCA, PMVK, PNCK, PNMA1, PNMA2, PNP, PNPLA2, PNPLA4, POC1B, PODXL, POFUT1, POGK, POGLUT1, POLD4, POLDIP3, POLR1B, POLR1D, POLR1F, POLR3A, POLR3GL, POLR3H, POMK, POMT1, POP4, PPBP, PPFIA4, PPFIBP1, PPIC, PPIE, PPIL1, PPIL2, PPIL4, PPM1A, PPM1G, PPM1K, PPM1N, PPOX, PPP1R11, PPP1R12C, PPP1R14C, PPP1R16B, PPP1R18, PPP1R1A, PPP1R35, PPP1R37, PPP1R8, PPP2CA, PPP2R5A, PPP2R5C, PPP2R5D, PPP4R1, PPP5C, PPT1, PRCC, PRDM1, PRDM6, PRDX3, PRELID1, PRELID2, PRELP, PRKAB1, PRKAG1, PRKAR1B, PRKCH, PRKRIP1, PRLR, PRMT8, PRND, PRNP, PROCA1, PROCR, PRP4K, PRPF38A, PRPF40A, PRPSAP1, PRR15L, PRRG4, PRSS53, PRSS8, PRUNE1, PRUNE2, PRXL2A, PSAPL1, PSMB2, PSMB8, PSMC6, PSMD11, PSMD3, PSME3IP1, PSRC1, PSTPIP1, PSTPIP2, PTAFR, PTCH2, PTDSS1, PTER, PTGDR, PTGER2, PTGES, PTGIS, PTGS2, PTK7, PTPA, PTPN2, PTPN7, PTPN9, PTPRU, PTRHD1, PTTG1IP, PUS1, PXDC1, PXMP4, PYGO2, QKI, QPCTL, QRICH1, QSOX2, RAB11FIP2, RAB11FIP5, RAB15, RAB1B, RAB22A, RAB24, RAB26, RAB2B, RAB37, RAB39B, RAB3B, RAB3GAP1, RAB40C, RAB5A, RAB5C, RAB6B, RAB7B, RAB9A, RABAC1, RABEP1, RABEP2, RABGAP1L, RAD1, RAD18, RAD21, RAD23B, RAD51AP1, RAD51B, RAD51D, RAD9A, RAD9B, RAG2, RALGAPB, RALY, RAMAC, RANBP10, RANGAP1, RAP1B, RAP1GAP, RAP2A, RAP2B, RARG, RASAL3, RASEF, RASL10A, RASSF1, RASSF7, RAX2, RBBP9, RBFOX3, RBM11, RBM14, RBM20, RBM34, RBM43, RBM7, RCAN3, RCC1L, RCC2, RCE1, RCN3, RCSD1, RDH12, RDH13, RDH16, RDM1, RDX, RECQL5, RELL2, RERG, RETREG2, RFC2, RFC5, RFX1, RFX2, RFX7, RFXANK, RGS14, RGS16, RGS20, RGS5, RHBDD1, RHBDF2, RHOBTB2, RHOC, RHOG, RHOJ, RHOU, RIC3, RIC8B, RILPL1, RIPOR1, RIPOR3, RIT1, RMND5B, RNASEL, RNF10, RNF11, RNF114, RNF126, RNF135, RNF144B, RNF166, RNF185, RNF19B, RNF216, RNF220, RNF25, RNF4, RNF44, RNF7, RNFT2, RNPS1, ROBO4, RP2, RPAP2, RPE65, RPL15, RPP14, RPP40, RPRD1A, RPS6KA1, RPS6KA4, RRAD, RRM2, RRN3, RSPO3, RTN2, RTN4, RUBCNL, RUSC2, S100A14, S100A16, S100B, S1PR1, S1PR2, S1PR3, S1PR5, SAA1, SAA4, SAP18, SAP30BP, SAPCD1, SARM1, SARS2, SART1, SART3, SCAMP2, SCAMP4, SCAMP5, SCARA3, SCARA5, SCARB1, SCARB2, SCFD2, SCN4B, SCO1, SCPEP1, SCRN1, SCTR, SCYL3, SDR9C7, SDS, SEC23A, SEC61B, SELENOK, SELENON, SELENOV, SELPLG, SEMA4A, SEMA4F, SERBP1, SERINC2, SERPINA12, SERPINB2, SERPINB5, SERPINF2, SERTAD3, SERTAD4, SETD6, SETMAR, SEZ6, SFXN5, SGCB, SGCG, SGO1, SGO2, SGPL1, SGSH, SH2D2A, SH2D3C, SH2D6, SH3BP4, SH3BP5L, SH3GL1, SH3GLB2, SH3RF3, SHC1, SHD, SHF, SHISA4, SHISA5, SHTN1, SIDT1, SIDT2, SIGIRR, SIGLEC10, SIGMAR1, SIPA1, SIPA1L2, SIRAL2, SIRT5, SIX6, SKA2, SLA2, SLAMF6, SLAMF7, SLC11A1, SLC11A2, SLC12A5, SLC13A3, SLC16A3, SLC17A9, SLC19A1, SLC19A3, SLC1A1, SLC1A4, SLC20A1, SLC22A17, SLC22A5, SLC22A6, SLC22A7, SLC25A12, SLC25A22, SLC25A25, SLC25A29, SLC25A34, SLC25A38, SLC25A42, SLC25A44, SLC25A51, SLC26A6, SLC27A1, SLC27A4, SLC28A1, SLC29A2, SLC2A1, SLC2A2, SLC2A3, SLC2A4RG, SLC2A6, SLC2A8, SLC30A3, SLC31A1, SLC31A2, SLC33A1, SLC35A2, SLC35A3, SLC35A4, SLC35A5, SLC35B2, SLC35E3, SLC35H1, SLC37A2, SLC38A10, SLC38A12, SLC38A3, SLC38A7, SLC38A9, SLC39A11, SLC39A13, SLC39A7, SLC39A9, SLC3A1, SLC43A2, SLC43A3, SLC44A2, SLC46A3, SLC49A3, SLC4A9, SLC5A12, SLC6A1, SLC6A15, SLC6A2, SLC6A20, SLC6A7, SLC6A9, SLC71A2, SLC7A14, SLC7A6, SLC7A6OS, SLC7A8, SLC9A1, SLC9A9, SLCO2B1, SMAD1, SMAD5, SMAGP, SMAP2, SMARCB1, SMG1, SMG5, SMG6, SMG9, SMIM1, SMO, SMOC1, SMPD3, SMPD4, SMYD1, SNAI1, SNAP47, SND1, SNED1, SNF8, SNRNP35, SNRNP40, SNRPD1, SNU13, SNX11, SNX12, SNX15, SNX18, SNX20, SNX22, SNX24, SOAT2, SOCS4, SORBS3, SORL1, SOX10, SP1, SP140L, SP7, SPAG7, SPAG9, SPARC, SPATA21, SPDEF, SPEF1, SPG11, SPMIP8, SPN, SPOCK2, SPON1, SPON2, SPR, SPRY1, SPRY4, SPSB2, SPSB4, SPTB, SPTBN1, SPTBN2, SPTBN5, SRD5A1, SRM, SRPK3, SRSF2, SRSF4, SRSF6, SS18, SS18L1, SSNA1, SSR1, ST3GAL6, ST6GALNAC2, ST8SIA6, STAC, STAP1, STARD13, STARD7, STAT2, STAT3, STIM1, STK11IP, STK25, STK40, STMN3, STOML2, STON1, STPG1, STRADA, STRADB, STX12, STX17, STX18, STX1A, STX4, STX5, STX6, STXBP5, STXBP5L, SULF2, SUMF2, SUMO3, SUPT20H, SUPT6H, SUPT7L, SURF2, SURF6, SUV39H1, SV2A, SV2B, SWT1, SYK, SYMPK, SYNE1, SYNGR2, SYNGR3, SYNRG, SYT11, SYT13, SYT7, TACC2, TACR2, TAF1B, TAF4B, TAF8, TAGLN2, TAPBP, TARBP2, TARS2, TAT, TBC1D1, TBC1D14, TBC1D22A, TBL2, TBX21, TBXA2R, TCF19, TCF23, TCF3, TCHHL1, TCHP, TCIRG1, TCL1B, TCN2, TCTA, TDG, TDRD10, TEAD3, TENT4A, TEX261, TEX38, TFAP4, TFB1M, TFCP2, TFDP2, TFE3, TFF3, TGDS, TGFB1I1, TGFB3, TGFBR2, TGFBRAP1, TGM2, TGM5, THAP11, THBD, THBS1, THEM6, THEMIS, THNSL2, THOP1, THSD1, THTPA, THUMPD2, THY1, TIAM1, TIE1, TIMCC, TIMM44, TIMP4, TIPE1, TIPE2, TIPIN, TJP2, TLCD2, TLE3, TLR4, TM9SF4, TMBIM4, TMBIM6, TMCC2, TMCC3, TMED3, TMED4, TMED9, TMEM101, TMEM106A, TMEM106C, TMEM120B, TMEM129, TMEM130, TMEM141, TMEM14C, TMEM150A, TMEM168, TMEM169, TMEM184A, TMEM184B, TMEM185A, TMEM204, TMEM213, TMEM215, TMEM217, TMEM222, TMEM229B, TMEM231, TMEM25, TMEM278, TMEM35A, TMEM38A, TMEM38B, TMEM41A, TMEM42, TMEM43, TMEM44, TMEM51, TMEM62, TMEM63A, TMEM63B, TMEM64, TMEM70, TMEM79, TMEM81, TMOD1, TMPRSS2, TMSB4X, TMUB2, TMX4, TNFRSF19, TNFRSF1A, TNFRSF1B, TNFSF12, TNFSF13, TNFSF14, TNFSF18, TNK2, TNPO1, TNPO3, TOB2, TOMM34, TOMM40, TOP3A, TOR1AIP2, TOR2A, TOX, TP53, TPD52L1, TPD52L2, TPI1, TPK1, TPM4, TPPP2, TRAF1, TRAF5, TRAF6, TRAM2, TRAPPC11, TRAPPC2L, TRAPPC6A, TRAPPC9, TRARG1, TREM1, TRIAP1, TRIB2, TRIM11, TRIM2, TRIM23, TRIM31, TRIM47, TRIM55, TRIT1, TRMT61A, TRPA1, TRPS1, TRPV4, TRPV6, TSC22D4, TSEN2, TSEN54, TSKU, TSLIG3C, TSPAN12, TSPAN14, TSPAN17, TSPAN2, TSPAN33, TSPEAR, TSR2, TSSC4, TSSK1B, TTC4, TTL, TTLL11, TTLL12, TTPAL, TTYH2, TUBA1A, TUBAL3, TUBG1, TULP3, TXNDC12, TXNIP, TXNRD1, TXNRD3, TYK2, TYW2, U2AF1L4, UBA5, UBAC2, UBASH3B, UBE2D4, UBE2J1, UBE2L3, UBE2O, UBE2V1, UBE2Z, UBE3A, UBL4B, UBN1, UBR7, UBXN2A, UCK1, UCN3, UCP3, UFD1, UGT2A3, UHRF1, ULK3, UNC13B, UNC13D, UNC45A, UNC93B1, UNG, UNK, UPK1B, UQCC2, URB1, URM1, UROS, USF1, USF2, USH1C, USP11, USP12, USP20, USP22, USP27X, USP38, USP46, USP5, UTP11, VAMP1, VAMP8, VASP, VAT1, VAT1L, VAV3, VDAC1, VEGFD, VEZF1, VIPAS39, VIPR1, VMA21, VMAC, VNN2, VOPP1, VPS11, VPS13D, VPS25, VPS26A, VPS33A, VPS33B, VPS36, VPS4A, VPS4B, VPS53, VRK3, VSIG4, VSTM1, VSTM2L, VSX1, VTCN1, VWA1, VWA2, WARS1, WASF2, WDR1, WDR4, WDR45, WDR48, WDR75, WDR77, WFIKKN2, WHAMM, WIPF1, WIPI2, WNT11, WSCD1, XIRP1, XKR8, XPNPEP1, XPNPEP3, XPO7, XRCC3, XYLB, YARS1, YARS2, YEATS2, YES1, YIPF2, YIPF6, YWHAB, YWHAQ, ZACN, ZAP70, ZBTB9, ZC3H10, ZC3H18, ZC3HC1, ZDHHC16, ZDHHC20, ZDHHC21, ZDHHC5, ZDHHC9, ZFAND1, ZFAND2B, ZFAND3, ZFAND4, ZFX, ZFYVE27, ZMYM3, ZMYND11, ZMYND12, ZMYND8, ZNF148, ZNF19, ZNF200, ZNF236, ZNF266, ZNF317, ZNF35, ZNF362, ZNF385A, ZNF408, ZNF48, ZNF502, ZNF512, ZNF527, ZNF570, ZNF576, ZNF691, ZNF704, ZNF740, ZNF75A, ZNF784, ZNF821, ZNHIT1, ZNRF2, ZPR1, ZRANB3, ZSCAN12, ZSCAN2, ZSCAN21, ZSCAN31, ZSWIM1, ZSWIM7, ZXDC, ZYX

Column: pone.0249406.s001.xlsx-2403-Unnamed_1; pone.0249406.s001.xlsx-3432b-Unnamed_1
Genes (444): AACS, ABCA3, ABCB8, ABCC5, ACE2, ACOT7, ACSL5, ACSS1, ADAM19, ADAMTS2, ADCY7, ADGRB2, AFAP1L2, AFMID, AGK, AKT1S1, ALDH4A1, ALKBH1, ALKBH6, AMT, ANKRD17, ANKRD39, ANXA11, AP1B1, AP3S2, APBA2, ARL2, ARMC7, ATG4B, ATG9A, ATP6V1G2, ATXN7L3, BCAS1, BCL2L13, BIN1, BPNT2, C14orf119, CA13, CA5B, CACNA1G, CACNA1S, CACNB3, CANX, CAPZB, CARMIL1, CAVIN1, CBY1, CCDC14, CCDC3, CCDC86, CCDC90B, CD37, CD5, CD99, CDC25A, CDK18, CDK3, CEND1, CENPA, CENPO, CHD2, CHMP1A, CHMP4C, CHMP6, CHST10, CHST13, CHTF18, CLIC2, CMPK2, CMTM6, CNDP1, COG4, COL4A1, COL6A2, COLQ, COPS7B, COPZ2, CORO6, COX19, CRABP1, CRELD2, CSNK1D, CSRP1, CTNND1, CTNS, CTSD, CTTN, CXCL17, CXCL8, CYB5R1, CYFIP2, CYP8B1, CYREN, DCTD, DDAH1, DENND1A, DEXI, DHCR7, DHRS4, DHX38, DIPK1C, DLGAP3, DLX3, DNAH11, DNAI3, DPYSL5, DRAM2, DTNA, DUSP1, E2F6, EFCAB6, EFNB1, EHMT1, ENDOD1, ENPP4, ENSA, ENTR1, EPHA1, EPM2A, EPS8L1, EXTL1, F11R, FAM181B, FAM193B, FAM53C, FANCE, FBLIM1, FBLN5, FBXO25, FECH, FGD5, FKBP14, FLNB, FRMD6, FSCN1, GAD1, GADD45G, GAL3ST3, GCN1, GET1, GFAP, GFPT2, GGA3, GNG3, GNG7, GOLGA7, GOLGA7B, GPR65, GRAP, GUCY2C, HADHA, HAO2, HAPLN2, HERC3, HMGA1, HOGA1, HOXA3, HPRT1, HSF4, IFI44L, IFITM10, IGFBP3, IL2RA, IMPA1, IMPDH1, INPPL1, INTS4, IRX2, ISM1, ISOC2, JAG1, JAM3, KCNJ10, KCNMB1, KCNS3, KCTD7, KIF3C, KIFAP3, KLC1, KLHL18, KLHL33, KMT5A, KRT74, KRT86, LALBA, LARS2, LAT, LEMD2, LIMA1, LIMCH1, LNP1, LRATD1, LRATD2, LRP2BP, LSM4, LTBP3, LY6H, LYL1, LZTR1, MADD, MAFG, MAL2, MAN2A2, MAP1LC3C, MAP3K14, MAP7D1, MAPK1, MBP, MCC, MEOX2, MESD, METAP1, MFAP2, MFAP4, MICALL1, MIGA2, MIPOL1, MOCS3, MPP1, MRPL10, MRPS2, MSR1, MTCH1, MTMR3, MTMR6, MUC15, MXRA8, MYADML2, MYO1D, MYOD1, NAGPA, NAIF1, NCKAP1L, NDST1, NEFL, NEIL2, NELFCD, NEMP1, NFASC, NFE2L1, NFIA, NFKBID, NFX1, NHERF2, NHP2, NIF3L1, NLGN2, NME3, NMNAT2, NOL10, NOXA1, NPHP4, NRGN, NRM, NUBP2, NUDT16L1, NUTF2, OPTC, OSCAR, P2RY13, PACSIN1, PADI1, PARG, PCK1, PDE1A, PDK2, PEA15, PECAM1, PGPEP1, PHC2, PHETA2, PHF2, PIK3CG, PISD, PITPNA, PLA2G2F, PLIN1, PLP1, PLPBP, PM20D1, PNKD, PNMA2, POFUT1, POLR2K, POMC, PPCDC, PPIE, PPM1K, PPP1R35, PPP2R5A, PPP2R5C, PRKAB1, PRKAG3, PRKCZ, PRKRIP1, PRMT8, PRPF18, PRRC2B, PRRT1, PSAP, PSMC1, PTPN7, PTPN9, PWP2, RAB15, RAB22A, RAB30, RAB35, RAB5A, RAB6A, RABAC1, RAD1, RAD52, RALGAPB, RANBP9, RANGAP1, RASD2, RASSF5, RFC1, RGS3, RHBDF1, RIPK4, RNF122, RNF128, RNF135, RNF175, RPS6KA2, RRAD, RRAS, RSAD1, S100B, SARS2, SBNO2, SCAMP2, SCAND1, SCN8A, SCPEP1, SCRN1, SDCBP, SEC22B, SELP, SEMA4F, SERPINB9, SERPINF2, SETD6, SGCA, SGSM1, SHMT1, SIK2, SLAMF1, SLC1A4, SLC25A24, SLC27A1, SLC35B2, SLC38A12, SLC39A13, SLC3A1, SLC46A1, SLC6A1, SLC9A1, SLC9A6, SMG7, SORL1, SP140L, SPATA2, SPATA20, SPRY4, SPSB1, SPTB, SPTBN1, SSBP3, STMN1, STMN3, STPG1, STXBP4, SUMF1, SUMO3, SUSD2, SUSD4, SYNJ1, TAF4B, TAPBP, TBC1D22A, TCF21, TCHHL1, TCHP, TCN2, TENT4A, TFAP2A, TFDP1, TFDP2, TGFB1I1, THEMIS, TIMP4, TK1, TMC6, TMCC2, TMED1, TMEM125, TMEM184B, TMEM278, TMEM9, TNFSF13, TNFSF8, TNS1, TPX2, TRAPPC4, TRAPPC9, TRIO, TRIT1, TRPM2, TRRAP, TSEN34, TSPYL2, TTC3, TTC7B, TUBB3, TXNL4B, UBA7, UBE2I, UBE2Z, UBE3C, UBTD1, UBXN2A, UGT3A1, UNK, UQCC2, USF2, VEGFB, VEGFD, VEZF1, VMA12, VPS53, VWA1, VWA3B, YIPF2, ZAP70, ZBTB21, ZFP36L1, ZMAT2, ZNF3, ZNF384, ZNF408, ZNF48
